Paper: PMC9476264
Gene lists read by software from the paper's tables and supplementary files (Rummagene). Names were converted to human gene symbols, whatever the organism studied; row order is not kept.

Column: 40164_2022_310_MOESM3_ESM.xls-Nierves2022_suppTable_addFile_3-Table_S3_Results_of_statistical_analysis_comparing_BMIF_Dx_and_PB_Dx_using_proteomics_data_set; 40164_2022_310_MOESM4_ESM.xls-Nierves2022_supplementTable_add-Table_S4_Results_of_statistical_analysis_comparing_BMIF_D29_and_PB_D29_using_proteomics_data_set; 40164_2022_310_MOESM7_ESM.xls-LN_20210706_MicroEnvironment_Ex-Table_S7_Results_of_statistical_analysis_comparing_PB_Dx_and_PB_D29_using_proteomics_data_set
Caption: enriched in the BMIF against 4 proteins that were enriched in the PBP (Fig. **3**)  Additional file 3: Table S3. Results of statistical analysis comparing BMIF.Dx and PB.Dx using proteomics data set
Genes (437): A1BG, A2M, ABRACL, ACLY, ACSS2, ACTA2, ACTB, ACTN1, ACTR3, ACY1, ADARB1, ADH1B, ADIPOQ, ADIRF, AFM, AFP, AGT, AHSG, AHSP, AK1, ALAD, ALB, ALCAM, ALDOA, ALDOB, AMBP, ANG, ANGPTL3, ANPEP, ANXA1, ANXA5, ANXA6, APCS, APMAP, APOA1, APOA2, APOA4, APOB, APOC1, APOC2, APOC3, APOC4, APOD, APOE, APOF, APOH, APOL1, APOM, AQR, ARFGEF3, ARHGDIB, ATAD2, ATG2A, ATRN, AZGP1, B2M, BCHE, BLMH, BLVRB, BPGM, BTD, C1QA, C1QB, C1QC, C1R, C1RL, C1S, C2, C3, C4A, C4BPA, C4BPB, C4B_2, C5, C6, C7, C8A, C8B, C8G, C9, CA1, CA2, CALML5, CAMP, CAP1, CARD9, CASP8, CAT, CCDC126, CCT6A, CCT7, CD14, CD44, CD5L, CD99, CDC42, CDH5, CDHR2, CETP, CFB, CFD, CFH, CFHR1, CFHR2, CFHR3, CFHR4, CFI, CFL1, CFP, CHL1, CLEC3B, CLIP2, CLU, CNDP1, COL6A3, COLEC10, COLEC11, COMP, CP, CPB2, CPN1, CPN2, CRP, CSF1R, CST3, CSTB, DBH, DBI, DCD, DDX31, DMD, DPEP1, DSG2, ECM1, EEF1A1, EHD2, EIF5A, ENG, ENO1, ENPP2, EZR, F10, F11, F12, F13A1, F13B, F2, F5, F7, F9, FABP4, FABP5, FAH, FASN, FBLN1, FCGBP, FCN2, FCN3, FDPS, FETUB, FGA, FGB, FGG, FLNA, FLT3, FLT4, FN1, FTH1, FTL, GALE, GAPDH, GBE1, GC, GDI2, GEN1, GGH, GLUL, GP1BA, GP5, GPD1, GPI, GPLD1, GPX3, GSN, GSR, GSTO1, GSTP1, H1-4, H2AC20, H2AC8, H2AZ1, H2BC12, H3C12, H3C13, H4C16, HABP2, HBA2, HBB, HBD, HBG1, HBG2, HBM, HFE, HGFAC, HLA-A, HLA-B, HLA-C, HLA-DRA, HMBS, HMGB2, HMGN4, HNRNPA1L3, HNRNPA2B1, HNRNPD, HNRNPK, HP, HPR, HPRT1, HPX, HRG, HRNR, HSP90AA1, HSP90AB1, HSP90B1, HSPA1A, HSPA5, HSPA8, HSPB1, HSPD1, HSPG2, ICAM1, ICAM2, IDH1, IGFALS, IGFBP3, IGLL1, IGLL5, IL1RAP, IL6ST, IRAG2, ITIH1, ITIH2, ITIH3, ITIH4, IWS1, JCHAIN, KLKB1, KNG1, KPNB1, KRT1, KRT10, KRT14, KRT16, KRT2, KRT5, KRT72, KRT86, KRT9, L1TD1, LAMP2, LAP3, LBP, LCAT, LCP1, LDHA, LDHB, LGALS3BP, LILRA3, LIMK2, LOC102723996, LOC102724971, LPA, LRG1, LTA4H, LTBP1, LTF, LUM, LYVE1, LYZ, MAN1A1, MAPK12, MARCKS, MARCO, MASP1, MASP2, MBL2, MDH1, ME1, MED30, MGA, MIF, MINPP1, MME, MMP9, MMRN1, MPO, MSN, MST1, MXRA5, MYH9, NAP1L1, NCAM1, NME2, NR5A2, NTRK1, NUMA1, ORM1, ORM2, OSTF1, PALM3, PARK7, PCSK9, PCYOX1, PDCD6, PDXK, PEBP1, PF4, PFN1, PGAM1, PGD, PGK1, PGLYRP2, PGM1, PI16, PIGR, PKM, PLA2G7, PLG, PLIN1, PLIN4, PLTP, PNP, PON1, PON3, POSTN, PPBP, PPIA, PRDX1, PRDX2, PRDX6, PRG4, PROC, PROCR, PROS1, PROZ, PRSS1, PSMA2, PSME1, PSME2, PTMA, PTPRG, PVR, PZP, QSOX1, RAN, RAP1B, RASGRP2, RBP4, REEP6, RNASE4, RPLP2, RPS10, S100A11, S100A12, S100A8, S100A9, S100B, SAA1, SAA2, SAA4, SCO2, SELENBP1, SELENOP, SELL, SERPINA1, SERPINA10, SERPINA11, SERPINA3, SERPINA4, SERPINA5, SERPINA6, SERPINA7, SERPINC1, SERPIND1, SERPINF1, SERPINF2, SERPING1, SFMBT2, SH3BGRL, SHBG, SLC3A2, SLC4A1, SNCA, SOD2, SOD3, SPARCL1, SPP2, SPTA1, SPTB, SRI, SUPT6H, TAGLN2, TCL1A, TF, TFRC, TGFBI, THBS1, TKT, TLN1, TMEM177, TMEM198, TMSB4X, TNC, TNXB, TPI1, TTR, TUBA1B, TUBB, TXN, UBB, UBE2L5, VASN, VCAM1, VCL, VCP, VIM, VNN1, VTN, VWF, XRCC6, YBX1, YWHAB, YWHAE, YWHAQ, YWHAZ, ZFR, ZNF587B
